Paper: PMC7982650 (part 35 of 45)
Source: Rummagene, which extracts columns of genes from supplementary tables. Genes are given as human symbols even where the study used another organism, and not in the table's order.

Column: Data_Sheet_2.xlsx-Table_S8-Unnamed_3
Caption: (Ishigaki et al., 2020). The details of the two GWAS data are provided in **Supplementary Table 1**  Click here for additional data file
Genes (1994): AAK1, AAMP, AASDHPPT, ABCD2, ABCE1, ABCF2, ABCF3, ABHD14A, ABHD3, ABRACL, ACAD8, ACAD9, ACADM, ACAP1, ACBD4, ACO2, ACOT8, ACP1, ACSL6, ACTB, ACTG1, ACTL6A, ACTR10, ACTR1A, ACTR1B, ACTR3, ADA, ADAR, ADGRE5, ADNP, ADPGK, ADPRS, ADRB2, ADRM1, ADSL, AEBP2, AGAP2, AGO3, AHSA1, AIP, AIRIM, AK6, AKAP13, AKAP5, AKAP8L, AKAP9, AKIRIN1, AKNA, AKT2, ALDOA, ALG1, ALKBH3, ALOX5AP, AMDHD2, ANAPC15, ANAPC16, ANAPC7, ANKFY1, ANKH, ANKRD11, ANKRD12, ANKRD35, ANKRD44, ANKRD54, ANKS1B, ANO9, ANP32B, ANXA1, ANXA2R, ANXA6, AP1G1, AP1M1, AP3D1, AP3M1, AP3S1, AP5S1, APBA2, APBB1IP, APEH, APMAP, APOBEC3C, APOBEC3D, APOBEC3G, APOBEC3H, APOL2, APRT, ARAP2, ARF1, ARF6, ARFGAP3, ARFGEF1, ARFGEF2, ARFIP2, ARHGAP11B, ARHGAP15, ARHGAP18, ARHGAP25, ARHGAP26, ARHGAP30, ARHGAP45, ARHGAP9, ARHGDIA, ARHGDIB, ARHGEF1, ARHGEF3, ARID1A, ARID5A, ARL14EP, ARL2BP, ARL4C, ARL4D, ARL6IP5, ARMH1, ARMH3, ARPC2, ARPC5L, ARPP19, ARRDC5, ARV1, ASB2, ASF1A, ASH2L, ATAD2, ATAD2B, ATF7IP2, ATG101, ATG13, ATG16L1, ATM, ATOSA, ATP10D, ATP1A3, ATP23, ATP2A3, ATP5F1E, ATP5MG, ATP6V0E2, ATP6V1E1, ATP8A1, ATPAF1, ATXN1, ATXN2L, AVL9, B2M, B3GALNT2, B3GAT3, BABAM1, BABAM2, BACC1, BAG4, BAG5, BARD1, BATF, BBIP1, BCAS4, BCKDHB, BCL11B, BCL2, BCL2L1, BCL2L13, BCLAF1, BECN1, BET1L, BFAR, BICDL1, BIN1, BIN2, BIRC3, BIRC6, BMS1, BOD1L1, BPGM, BPTF, BRD4, BRD7, BRIX1, BRMS1, BROX, BSDC1, BTAF1, BTBD1, BTBD10, BTG1, BTG2, BTG3, BTN3A1, BTN3A2, BUB3, BUD23, C11orf58, C11orf68, C12orf43, C12orf57, C12orf75, C14orf119, C15orf40, C15orf61, C16orf54, C18orf21, C1RL, C1orf50, C2orf68, C3orf62, C5orf15, C6orf120, C6orf47, C6orf62, C6orf89, C9orf78, C9orf85, CAB39, CABIN1, CALM1, CALM3, CAMK4, CAP1, CAPZA1, CAPZB, CASP1, CASP3, CASP8, CBLB, CBLL1, CBX3, CBX5, CC2D1A, CCDC107, CCDC167, CCDC174, CCDC25, CCDC28A, CCDC32, CCDC59, CCDC66, CCDC82, CCDC88C, CCDC90B, CCDC93, CCL3L3, CCL4, CCL4L2, CCL5, CCNC, CCND2, CCND3, CCNH, CCNL2, CCNT2, CCR5, CCSER2, CCT3, CCT5, CCT7, CD2, CD200, CD226, CD244, CD247, CD27, CD28, CD37, CD3D, CD3E, CD3G, CD44, CD48, CD5, CD52, CD53, CD6, CD69, CD7, CD70, CD84, CD8A, CD8B, CD96, CDC123, CDC16, CDC25B, CDC26, CDC40, CDC42EP3, CDC42SE2, CDC5L, CDC73, CDCA4, CDCA7, CDK2AP2, CDK5RAP3, CDK9, CDKN1B, CDKN2A, CEBPZ, CELF2, CENPF, CENPT, CEP164, CEP290, CEP350, CEP57, CEP70, CEP95, CFAP298, CFL1, CFLAR, CGGBP1, CGRRF1, CHCHD3, CHCHD7, CHD4, CHD6, CHD8, CHERP, CHI3L2, CHLSN, CHMP4A, CHMP6, CHN2, CHRNB1, CHST11, CHST12, CHTOP, CIAO1, CIB1, CIDEB, CISD3, CISH, CITED2, CIZ1, CKAP5, CKLF, CLASRP, CLEC2B, CLEC2D, CLIC1, CLINT1, CLK1, CLK2, CLN3, CLP1, CLSTN1, CMAS, CMC1, CMPK2, CMTR2, CNBP, CNN2, CNOT1, CNOT11, CNOT7, CNOT8, CNPPD1, COA6, COLGALT2, COMMD2, COMTD1, COPB1, COPB2, COPG1, COPS3, COPS8, COPZ1, COQ10B, CORO1A, COTL1, COX14, COX19, COX7A2L, CPNE7, CPSF2, CPSF4, CPSF6, CPSF7, CPT1A, CPT2, CREB1, CREBRF, CRELD2, CREM, CRIP1, CRLF3, CRTAM, CRTC3, CRYZ, CRYZL1, CSK, CSKMT, CSNK1D, CSNK1G3, CSRNP1, CST7, CSTPP1, CTDSP1, CTSC, CTSW, CWC15, CXCL13, CXCR4, CXCR6, CXXC1, CYB5B, CYFIP2, CYP4F22, CYRIB, CYTIP, DALRD3, DAP3, DBF4, DBT, DCAF10, DCAF11, DCAF12, DCAF13, DCAF7, DCAF8, DCK, DCP1A, DCP2, DCPS, DCTD, DCTN5, DCUN1D4, DDIT3, DDIT4, DDX24, DDX5, DDX54, DDX56, DEF6, DENND1B, DENND1C, DENND2D, DENND4A, DENND4B, DENND6A, DENR, DESI1, DEXI, DGKA, DGLUCY, DHODH, DHRS1, DHRS12, DHX36, DHX8, DIAPH1, DIMT1, DLD, DLST, DMAC2, DMAP1, DNAJB1, DNAJB2, DNAJC17, DNAJC7, DNASE2, DNPEP, DOCK8, DOHH, DOK2, DOP1A, DPF2, DPH3, DPH5, DPH7, DPM1, DPM2, DPP7, DPP9, DPY30, DRAP1, DROSHA, DTD1, DTHD1, DTX2, DUSP12, DUSP2, DUSP4, DUSP5, DYNC1H1, DYNLT2B, DZIP3, E2F4, EAF1, EAPP, ECD, ECHDC1, ECI2, EDEM1, EEF1A1, EEF1B2, EEF1D, EEF1E1, EEF2KMT, EEIG1, EFR3A, EGLN2, EHD1, EID3, EIF1, EIF2A, EIF2S1, EIF3A, EIF3M, EIF4A2, EIF4ENIF1, EIF4H, ELAC1, ELF1, ELK4, ELMOD2, ELOA, ELOF1, ELP5, ELP6, EMB, EMC10, EMC6, EMC7, EMG1, EMP3, ENO2, ENTPD4, EOMES, EP300, EPB41, EPHA1, EPM2AIP1, EPRS1, EPS8L2, ERAP2, ERBIN, ERCC2, ERCC4, ERG28, ERICH1, ERLEC1, ERO1A, ETAA1, ETFA, ETFDH, ETNK1, EVI2A, EVI2B, EVL, EXOC3, EXOC7, EXOSC10, EXOSC7, EXOSC8, EZH1, EZR, F2R, FAHD2A, FAM107B, FAM162A, FAM169A, FAM174C, FAM241B, FAM89B, FAM8A1, FARSB, FAS, FASLG, FASTKD2, FASTKD4, FAU, FBRS, FBXL16, FBXL20, FBXL3, FBXL4, FBXO2, FBXO21, FBXO22, FBXO32, FBXO33, FBXW5, FBXW7, FCF1, FCMR, FCRL6, FDFT1, FEM1A, FERMT3, FGD3, FHIP2A, FHIP2B, FKBP11, FLOT2, FLT3LG, FMNL1, FN3KRP, FNBP1, FNIP1, FNTA, FOXN2, FRA10AC1, FRYL, FSAF1, FUS, FXR1, FYB1, FYN, FZR1, G2E3, G3BP1, G3BP2, GABPB1, GAK, GALK2, GALM, GALNS, GALT, GAPVD1, GATA3, GATAD2A, GBP2, GBP5, GCC2, GCHFR, GEMIN2, GEMIN6, GET3, GFI1, GFM1, GGA1, GID8, GIGYF1, GIGYF2, GIMAP2, GIMAP4, GIMAP7, GIT2, GLCCI1, GLI4, GLIPR2, GLMN, GLO1, GLRX3, GLS, GLT8D1, GMCL1, GMFG, GMPPB, GMPR2, GNA13, GNAI3, GNG2, GNL1, GNL2, GNL3, GNPNAT1, GOLGB1, GOLPH3L, GOLT1B, GOPC, GOSR1, GPALPP1, GPANK1, GPATCH2L, GPATCH4, GPBP1, GPR132, GPR171, GPR18, GPR65, GPR68, GPRIN3, GPS2, GPSM3, GRAP2, GRK2, GRK6, GRSF1, GRWD1, GSE1, GSPT1, GSR, GSS, GSTK1, GTF2A2, GTF2F2, GTF2H2, GTF2H2C, GTF2H3, GTF2IRD2, GTF2IRD2B, GTF3A, GXYLT1, GYG1, GYPC, GZMA, GZMH, GZMK, GZMM, H1-2, H1-3, H2AZ1, H2BC9, H3-3B, HACD4, HADHA, HAGHL, HAPSTR1, HARS1, HBP1, HBS1L, HCLS1, HCST, HDAC3, HDDC3, HDHD2, HDIP1, HECA, HELB, HELZ, HEMK1, HENMT1, HERC5, HERPUD2, HEXIM1, HIGD1A, HIKESHI, HLA-A, HLA-B, HLA-C, HLA-E, HLA-F, HMBS, HMGB2, HMGN1, HMOX2, HNRNPA1, HNRNPA1L2, HNRNPA2B1, HNRNPC, HNRNPDL, HNRNPF, HNRNPK, HNRNPL, HNRNPU, HOPX, HPCAL1, HPF1, HPGD, HPS1, HSD17B8, HSP90AA1, HSPA1B, HSPA4, HSPA8, HTATIP2, HYCC2, ICAM3, ICE1, ICE2, ICOS, ID2, IDH2, IFFO1, IFI27L2, IFI35, IFNG, IFNL1, IFT25, IGFLR1, IGSF8, IKBKE, IKZF1, IKZF2, IKZF3, IL10RA, IL12RB1, IL16, IL18RAP, IL21R, IL23R, IL24, IL27RA, IL32, IL7R, ILF2, IMMP1L, IMMT, IMPDH1, ING4, INIP, INO80E, INPP4B, INTS10, INTS11, IP6K1, IPCEF1, IPO9, IRAG2, IRF1, ISCA1, ISCA2, ISG20, ITGA4, ITGAL, ITGB2, ITGB7, ITK, ITM2C, ITPRIPL1, JAK3, JAKMIP1, JAKMIP2, JAML, JARID2, JKAMP, JUNB, KAT5, KATNBL1, KCNA3, KCNAB2, KCTD17, KHDC4, KHK, KIAA0232, KIAA1191, KIF21A, KIF22, KIF2A, KIF3B, KLF12, KLF6, KLHDC2, KLHDC4, KLHL20, KLHL24, KLRB1, KLRC2, KLRC4, KLRD1, KLRG1, KLRK1, KMT2E, KPNA1, KPNA3, KPNA6, KPNB1, KRIT1, KRT86, L3HYPDH, LAG3, LAMP1, LANCL2, LAPTM5, LASP1, LAT, LAX1, LBH, LBR, LCK, LCLAT1, LCP1, LCP2, LDHB, LDLRAP1, LEPROTL1, LETM1, LETMD1, LIAS, LIMD2, LIN7B, LINS1, LLGL2, LLPH, LMBR1L, LMF2, LMOD3, LPAR5, LPIN1, LPXN, LRBA, LRP10, LRRC37B, LRRC47, LRRC69, LSG1, LSM10, LSM2, LSP1, LTB, LY6E, LY9, LYAR, LYRM1, LYRM2, LZIC, MACF1, MACO1, MACROH2A2, MAD1L1, MAD2L1, MAGOHB, MAN1A2, MAN1B1, MAN2A1, MANEA, MAP3K14, MAP4K1, MAPK13, MAPKAP1, MAPKAPK3, MAPRE1, MARK3, MATK, MBD1, MBIP, MBP, MBTPS1, MCCC2, MCM3AP, MCM5, MCOLN2, MCRS1, MCUB, MDH2, MDM2, MDM4, ME2, MEA1, MEAF6, MED11, MED21, MED23, MED24, MED28, MED30, MED31, MED7, MEF2D, MEI1, MEMO1, MESD, METTL14, METTL16, METTL3, METTL5, MFF, MFSD11, MGAT4A, MGRN1, MIA2, MIB2, MICAL1, MIEN1, MIER1, MIF4GD, MIMS1, MINPP1, MKI67, MLH3, MLLT10, MLLT3, MMS19, MNAT1, MOAP1, MOGS, MON2, MPV17L2, MPZL3, MR1, MRM3, MRPL30, MRPL35, MRPL39, MRPL4, MRPL41, MRPL42, MRPL44, MRPL47, MRPL48, MRPL50, MRPL57, MRPL9, MRPS10, MRPS12, MRPS14, MRPS22, MRPS27, MRPS31, MRPS34, MRPS5, MRPS6, MRPS9, MSC, MT1F, MTF2, MTFMT, MTHFD1, MTHFD2, MTHFS, MTMR4, MTMR9, MTPAP, MTR, MX2, MXD4, MYBL1, MYCBP, MYL12A, MYL12B, MYO1F, MYO1G, N4BP2L2, NAA30, NAA35, NAAA, NAB1, NABP2, NACC1, NADSYN1, NAF1, NAP1L4, NAPA, NARS1, NAXD, NBEAL2, NCBP2, NCLN, NCOA6, NCOR1, NCOR2, NCR3, NDC80, NDFIP1, NDUFA5, NDUFA6, NDUFA9, NDUFAF4, NDUFAF8, NECTIN3, NELFCD, NELL2, NEMF, NFKB2, NFKBID, NFRKB, NGDN, NHERF1, NIBAN1, NIF3L1, NIFK, NIN, NIPBL, NIT2, NKG7, NLRC3, NLRC5, NLRP1, NMB, NMI, NOA1, NOC2L, NOC3L, NOL10, NOL12, NOL7, NOL9, NOLC1, NOP56, NPC1, NPHP3, NPM1, NR1H2, NR2C2, NR4A2, NRBF2, NSG1, NSL1, NSMCE2, NT5C, NT5C3A, NTMT1, NUBP2, NUDCD2, NUDT21, NUDT22, NUDT7, NUFIP1, NUGGC, NUP210, NUP37, NUP42, NUP50, NUP58, NUP93, NUS1, NXF1, OASL, OAT, OAZ1, OCEL1, OCIAD2, ODF2, OGDH, OGFR, OLFM2, OPA1, OPA3, OPTN, ORC3, ORC4, ORMDL1, ORMDL3, OSBP, OSBPL8, OSBPL9, OSER1, OST4, OSTM1, OTUB1, OTUD4, OTUD6B, OTULIN, OXLD1, OXNAD1, PAAF1, PACC1, PAF1, PAG1, PAK2, PANK2, PAPOLA, PARN, PARP1, PARP12, PARP15, PARP8, PATL2, PAXX, PBX4, PBXIP1, PCCB, PCED1B, PCGF1, PCGF5, PCID2, PCNA, PCNX2, PCSK7, PDCD1, PDCD2, PDCD2L, PDCD4, PDCL3, PDE3B, PDE6D, PDE7A, PDIA4, PDLIM2, PDPK1, PDRG1, PDS5A, PDSS2, PDXDC1, PEDS1, PEF1, PER2, PEX13, PEX14, PEX16, PEX39, PFN1, PGGHG, PGLYRP2, PGP, PGPEP1, PGS1, PHAX, PHF1, PHF3, PHF5A, PHIP, PHKG2, PIAS1, PIAS3, PIAS4, PIGF, PIGX, PIK3C3, PIK3IP1, PIK3R1, PIM1, PINX1, PIP4K2A, PIP4P1, PISD, PITPNB, PITPNC1, PLAA, PLAAT4, PLCH2, PLCL2, PLEKHA3, PLEKHF1, PLPBP, PLRG1, PLXDC1, PM20D2, PMAIP1, PMF1, PMM1, PMPCB, PMS2, PNISR, PNPT1, PNRC1, POFUT4, POLB, POLD4, POLE3, POLG, POLR2E, POLR2J, POLR2J3, POLR2K, POLR2M, POLR3C, POP4, POP5, PPDPF, PPFIA1, PPIAL4G, PPIE, PPIG, PPIL3, PPIL4, PPM1K, PPOX, PPP1CA, PPP1R10, PPP1R12A, PPP1R18, PPP1R2, PPP1R21, PPP1R8, PPP2CA, PPP2R2A, PPP2R2B, PPP2R5A, PPP2R5C, PPP3CC, PPP4C, PPP4R2, PPP6R2, PRDM1, PREB, PREPL, PRF1, PRKAA1, PRKAB2, PRKACB, PRKAG1, PRKCH, PRKCQ, PRKD2, PRKRA, PRPF19, PRPF31, PRPF38B, PRPF4, PRPF40A, PRPF6, PRPF8, PRR13, PRR14, PRRC2C, PSAT1, PSIP1, PSMA5, PSMB2, PSMB8, PSMB9, PSMC2, PSMC4, PSMC5, PSMD11, PSMD13, PSMD14, PSMD3, PSMD6, PSMD7, PSME1, PSME2, PSMG1, PSTPIP1, PTBP1, PTCD3, PTGDR, PTGER2, PTGER4, PTPN2, PTPN22, PTPN4, PTPN7, PTPRC, PTRH1, PTTG1, PUM2, PUM3, PURA, PUS1, PUS7L, PVRIG, PWP1, PYHIN1, PYM1, PYURF, QRICH1, R3HDM1, R3HDM2, RAB11B, RAB14, RAB22A, RAB27A, RAB29, RAB37, RAB4B, RAB5A, RAB5IF, RABEP2, RABEPK, RABGGTA, RABL2B, RAC2, RAD50, RAD51C, RALGAPB, RALGDS, RALY, RAMAC, RAN, RANBP3, RANBP9, RASA1, RASAL3, RASGEF1A, RASGRP1, RASSF5, RB1CC1, RBBP4, RBBP6, RBL2, RBM12, RBM17, RBM23, RBM26, RBM28, RBM39, RBM5, RBM6, RBMS1, RBMXL1, RCAN3, RCC1, RCHY1, RCN2, RCSD1, RDH11, RDH13, RECQL, REEP4, REEP5, REL, RER1, RESF1, RETREG3, RFT1, RGL4, RGS1, RGS10, RGS14, RGS9, RHBDD1, RHBDD2, RHOF, RHOH, RILPL2, RINL, RIPOR2, RLN1, RLN2, RNF10, RNF11, RNF114, RNF121, RNF125, RNF14, RNF146, RNF157, RNF166, RNF167, RNF20, RNF213, RNF8, RNMT, RORA, RPAP3, RPL10A, RPL13, RPL13A, RPL14, RPL18A, RPL19, RPL21, RPL22L1, RPL23A, RPL27, RPL27A, RPL28, RPL30, RPL31, RPL35A, RPL36AL, RPL41, RPL7L1, RPLP1, RPLP2, RPP14, RPP38, RPRD2, RPS10, RPS11, RPS12, RPS14, RPS15, RPS15A, RPS16, RPS18, RPS19, RPS2, RPS20, RPS21, RPS25, RPS26, RPS27, RPS27A, RPS29, RPS3, RPS5, RPS6KB2, RPS6KC1, RPS7, RPSA, RPUSD4, RRAGC, RRP15, RRP1B, RRP36, RRP7A, RRP8, RRP9, RSAD2, RSBN1, RSPRY1, RSRC1, RSRP1, RTP4, RUBCN, RUNX3, RWDD1, RWDD2B, RXYLT1, S100A4, S100B, SAE1, SAMD3, SAMD9, SAMSN1, SAP30BP, SARAF, SARDH, SARNP, SART1, SART3, SAYSD1, SCAF4, SCAMP2, SCAMP3, SCAMP4, SCAP, SCFD1, SCML4, SCO1, SDAD1, SDE2, SDR39U1, SEC22B, SEC22C, SEC23IP, SEC24A, SECISBP2, SELPLG, SEMA4D, SEMA7A, SENP6, SERGEF, SETD2, SETD3, SETX, SF3A1, SF3A3, SF3B4, SFI1, SFXN1, SFXN3, SGF29, SGPL1, SGSM3, SH2B1, SH2D2A, SH3BGRL3, SH3BP1, SH3GLB2, SHFL, SHISAL2A, SIRAL2, SIRPG, SIRT2, SIT1, SIVA1, SKAP1, SLA, SLA2, SLAMF1, SLAMF6, SLAMF7, SLC17A9, SLC20A1, SLC25A11, SLC25A38, SLC25A44, SLC27A2, SLC27A5, SLC2A1, SLC2A4RG, SLC30A7, SLC33A1, SLC35A3, SLC35B3, SLC35B4, SLC35C1, SLC35H1, SLC37A3, SLC38A1, SLC38A9, SLC39A6, SLC39A7, SLC4A10, SLC4A1AP, SLC66A3, SLF1, SLF2, SLFN12L, SLFN5, SLK, SMAP1, SMARCA2, SMARCAD1, SMARCC2, SMARCE1, SMC4, SMC6, SMCHD1, SMG1, SMG9, SMIM12, SMIM29, SMKR1, SMNDC1, SMYD2, SMYD3, SNAP47, SNRNP27, SNRNP70, SNRPA, SNRPA1, SNRPC, SNRPD2, SNRPD3, SNRPN, SNUPN, SNX14, SNX20, SOAT1, SOCS1, SOD1, SON, SP140, SP3, SPATA13, SPEN, SPG11, SPN, SPNS3, SPOCK2, SPSB3, SQOR, SRGN, SRPRB, SRRM2, SRRT, SRSF1, SRSF10, SRSF2, SRSF5, SRSF6, SRSF7, SRSF9, SS18L2, SSB, SSBP4, SSNA1, SSR1, SSR2, SSRP1, ST8SIA1, STAG1, STAMBP, STAMBPL1, STARD3, STAT3, STAT4, STAU2, STK16, STK17A, STK17B, STK38, STK4, STMN3, STN1, STRAP, STT3B, STUB1, STX11, STX16, STX3, STX8, STXBP3, SUB1, SUCLA2, SUCLG2, SUCO, SUDS3, SUN2, SUPT3H, SUPT5H, SUPT6H, SUPT7L, SURF1, SURF4, SUSD3, SUZ12, SYF2, SYNC, SYNE1, SYNE2, SYNRG, SYTL1, SYTL2, SYTL3, SZRD1, TAF15, TAF6, TAF7, TAF8, TAF9, TAGAP, TANK, TAP1, TAPBP, TAPBPL, TARS1, TBC1D1, TBC1D10C, TBCB, TBCC, TBCD, TBL1XR1, TBX21, TC2N, TCERG1, TCF7, TDG, TEFM, TENT2, TENT5C, TERF2IP, TES, TESPA1, TEX30, TFAM, TFCP2, TFDP1, TGFBR3L, TGFBRAP1, THADA, THAP12, THAP2, THAP5, THEMIS, THOC3, THOC5, THOC7, THRA, THUMPD3, TIA1, TIGAR, TIGIT, TIMCC, TIMM17A, TIMM22, TIPARP, TIPRL, TLE3, TLE5, TLN1, TM2D1, TM2D3, TMA7, TMC6, TMC8, TMCO6, TMED5, TMEM107, TMEM109, TMEM116, TMEM120B, TMEM126A, TMEM126B, TMEM128, TMEM134, TMEM138, TMEM14A, TMEM14B, TMEM160, TMEM183A, TMEM186, TMEM192, TMEM200A, TMEM203, TMEM222, TMEM230, TMEM43, TMEM50B, TMEM70, TMEM71, TMEM80, TNF, TNFAIP3, TNFAIP8, TNFRSF25, TNFRSF9, TNFSF14, TNFSF4, TNFSF8, TNIK, TNIP3, TNPO3, TNRC6A, TNRC6C, TOGARAM2, TOM1, TOMM40, TOMM7, TOP2B, TOP6BL, TOR2A, TOR3A, TOX, TOX4, TP53BP1, TPM3, TPP2, TPRG1, TPST2, TRA2A, TRAF1, TRAF3IP3, TRAF5, TRAM1, TRAPPC4, TRAPPC6B, TRAT1, TRIM27, TRIM5, TRIM59, TRIP11, TRIR, TRMT10B, TRMT1L, TRNAU1AP, TRPM7, TSC22D4, TSEN54, TSFM, TSG101, TSGA10, TSLIG1, TSLIG2, TSLIG3B, TSLIG3C, TSNAX, TSPAN5, TSSC4, TSTD1, TTC1, TTC16, TTC3, TTC39B, TTC39C, TTC9C, TTF1, TUBA4A, TUBGCP2, TULP4, TUT7, TXNDC11, TXNDC12, TXNDC9, U2AF2, U2SURP, UBA3, UBA5, UBA52, UBAC2, UBALD2, UBAP2, UBASH3A, UBB, UBC, UBE2D2, UBE2D3, UBE2G2, UBE2J2, UBE2N, UBE2S, UBE2W, UBE3A, UBE3B, UBL3, UBN1, UBQLN1, UBR2, UBR7, UBTF, UBXN2A, UBXN7, UCK1, UCP2, UFD1, UFL1, UFSP2, UGGT1, UHRF2, UMPS, UNC13D, UNC45A, UNC50, UNG, UPF2, UPF3A, UQCC6, UQCRC2, URM1, UROS, USP18, USP33, USP48, USPL1, UTP18, UTP23, UTP6, VAMP1, VAMP2, VAPB, VCPIP1, VDAC3, VIRMA, VMA12, VNN2, VOPP1, VPS13D, VPS28, VPS37A, VPS45, VPS4B, VPS51, VPS53, WASHC3, WBP2, WDR3, WDR33, WDR43, WDR46, WDR5, WDR59, WDR70, WDR75, WDR76, WDR77, WDR83, WIPF1, WSB2, XCL1, XCL2, XPA, XPO1, XPO7, XRN2, XTBD1, YARS2, YBEY, YIPF1, YIPF4, YIPF5, YJU2, YTHDC1, YTHDC2, YWHAZ, ZAP70, ZBED2, ZBED5, ZBP1, ZBTB25, ZBTB41, ZBTB43, ZC3H12A, ZC3H7A, ZCCHC10, ZCCHC17, ZCCHC2, ZCCHC3, ZCCHC9, ZCRB1, ZDHHC12, ZDHHC2, ZDHHC24, ZFAND1, ZFAND2A, ZFAND6, ZFP36, ZFP36L2, ZFR, ZFYVE28, ZMAT2, ZMAT3, ZMYND11, ZNF101, ZNF14, ZNF195, ZNF207, ZNF22, ZNF24, ZNF264, ZNF276, ZNF277, ZNF302, ZNF32, ZNF331, ZNF33A, ZNF394, ZNF414, ZNF43, ZNF431, ZNF451, ZNF511, ZNF518A, ZNF577, ZNF592, ZNF605, ZNF638, ZNF639, ZNF654, ZNF655, ZNF672, ZNF683, ZNF688, ZNF770, ZNF780A, ZNF791, ZNF80, ZNF83, ZNF831, ZNF846, ZZEF1, ZZZ3
